Paper: PMC8549347 (part 3 of 7)
Source: Rummagene, which extracts columns of genes from supplementary tables. Genes are given as human symbols even where the study used another organism, and not in the table's order.

Column: 12859_2021_4412_MOESM3_ESM.xlsx-MAST_BioGrid-A2M
Genes (1868): A4GALT AASS ABCA1 ABCA6 ABCB1 ABCB5 ABCC4 ABCG2 ABHD17C ABHD3 ABHD5 ABL1 ABLIM1 ABTB2 ABTB3 ACACB ACKR3 ACO1 ACOT1 ACOT13 ACOT7 ACOX1 ACP2 ACP5 ACSL3 ACSL4 ACSM3 ACTB ACTG2 ACTN2 ACY3 ACYP2 ADAM12 ADAM17 ADAM23 ADAM28 ADAMTS17 ADAMTS2 ADAMTS6 ADAP1 ADCY3 ADCY9 ADGRB3 ADGRE2 ADGRG5 ADGRV1 ADIPOR2 ADTRP AFDN AFF3 AGPAT4 AGPAT5 AGRP AHNAK AHR AIFM1 AK4 AK5 AK8 AKAP12 AKAP6 AKR1B1 AKR1C1 AKR1C2 AKR1C3 AKR1D1 ALAS1 ALCAM ALDH1A1 ALDH1A2 ALDH2 ALG13 ALG9 ALK ALOX15B ALOX5AP ALPL AMIGO2 AMOTL1 AMPD3 AMPH ANGPTL4 ANK2 ANK3 ANKH ANKRD22 ANKRD26 ANKRD28 ANKRD55 ANLN ANO5 ANOS1 ANXA1 ANXA2 AOC3 AP1B1 AP1S3 APBA2 APBB2 APIP APLP1 APOBEC3A APOBEC3C APOC1 APOE APOL2 AQP3 AR ARAP2 ARC AREG ARG2 ARHGAP10 ARHGAP24 ARHGAP31 ARHGAP32 ARHGAP42 ARHGEF28 ARL4D ARMC8 ARRDC4 ARSG ARSI ART3 ASF1B ASGR1 ASPM ASTL ATAD1 ATAD2 ATF3 ATF6 ATF7IP2 ATOSA ATP1B1 ATP1B3 ATP2B4 ATP2C1 ATP6V0D2 AURKA AURKB AUTS2 AVEN AVPI1 AXDND1 AXL AZI2 AZU1 B3GALNT2 BAALC BACH2 BAG3 BAIAP2 BAMBI BANK1 BASP1 BATF BBLN BBS5 BCAR3 BCAS2 BCAT1 BCL11A BCL11B BCL2 BCL2A1 BCL2L11 BCL7A BCR BEST1 BEX1 BEX3 BFSP2 BHLHE41 BICDL1 BIRC3 BIRC5 BIRC7 BLK BLOC1S2 BLVRB BMP6 BNC2 BORCS5 BRAT1 BRCA2 BRI3 BRIP1 BSG BTG2 BUB1B C10orf90 C12orf75 C16orf54 C1QA C1QB C1QC C1QTNF1 C1orf21 C2 C5AR2 C8A C8B C9 CA1 CA12 CA2 CA5A CA8 CABLES1 CACNG2 CADM1 CADPS2 CALB1 CALM3 CAMK1D CAMK2A CAMK2D CAMK4 CAMP CAPG CARD11 CARMIL1 CASS4 CAVIN2 CAVIN3 CBFA2T3 CBLB CCDC138 CCDC144A CCDC18 CCDC181 CCDC183 CCDC30 CCDC80 CCDC83 CCDC88A CCL13 CCL18 CCL19 CCL2 CCL20 CCL21 CCL22 CCL23 CCL3 CCL4 CCL4L2 CCL5 CCL7 CCNA2 CCNB1 CCNB2 CCND1 CCND2 CCNJL CCSAP CCSER1 CD109 CD14 CD163 CD177 CD1A CD1B CD1E CD2 CD200 CD207 CD22 CD226 CD247 CD274 CD28 CD2AP CD300E CD36 CD3D CD3E CD3G CD59 CD6 CD63 CD69 CD7 CD70 CD74 CD79A CD79B CD80 CD83 CD84 CD86 CD8A CD9 CD96 CDA CDC14A CDC20 CDC25C CDC42BPB CDC42EP4 CDCA3 CDCA5 CDCA8 CDCP1 CDH1 CDH20 CDH23 CDK1 CDK6 CDKL2 CDKN2A CDKN2C CDKN3 CDT1 CEACAM8 CEBPD CECR2 CEMIP CEMIP2 CENPA CENPE CENPF CENPK CENPM CENPO CENPP CENPU CENPW CEP128 CEP44 CEP55 CEP78 CERS4 CERS6 CFAP161 CFAP251 CFD CGAS CHAF1A CHCHD10 CHCHD6 CHDH CHI3L1 CHIT1 CHKA CHN1 CHN2 CHRM3 CHRNA7 CHST15 CHSY1 CHSY3 CIRSR CIT CITED2 CKAP2L CKB CKS1B CKS2 CLBA1 CLCN1 CLCN3 CLDN1 CLDN12 CLEC10A CLEC11A CLEC17A CLEC1A CLEC2D CLEC4E CLEC4F CLEC5A CLIC2 CLIC3 CLIC4 CLIP2 CLMB CLNK CLSPN CLU CMC1 CMSS1 CMTM8 CNKSR3 CNOT6L CNR1 COBLL1 COL19A1 COL1A1 COL1A2 COL23A1 COL4A2 COL6A1 COL6A2 COL6A3 COLEC12 COLGALT2 COMT CORO2A COXFA4L3 CPE CPM CPNE5 CPVL CRABP2 CRADD CREB5 CREG1 CRH CRIM1 CRIP1 CRIP2 CRISPLD2 CRYAB CRYBG1 CRYM CSF1 CSF2 CSF2RA CSGALNACT1 CST3 CST6 CST7 CSTA CSTB CTAG2 CTC1 CTH CTLA4 CTNNAL1 CTSA CTSB CTSC CTSG CTSK CTSL CTSW CTSZ CTTN CTTNBP2NL CXADR CXCL1 CXCL11 CXCL13 CXCL14 CXCL2 CXCL5 CXCL8 CXCL9 CXCR3 CYB5A CYP1B1 CYP20A1 CYP27A1 CYP7B1 CYSLTR2 CYTH3 DAAM2 DAB2 DAB2IP DACH1 DAPK2 DAPP1 DBF4B DBI DBT DCLRE1B DCN DDHD1 DDIT3 DDX60L DEFB1 DENND4C DENND5A DEPDC1 DEPDC1B DEPP1 DERL3 DESI2 DGKH DHRS3 DHRS9 DHX33 DHX34 DIAPH3 DIP2C DIXDC1 DLC1 DLGAP5 DLX3 DMC1 DNAAF1 DNAH2 DNAH5 DNAH6 DNAJA1 DNAJA4 DNAJB1 DNAJB4 DNAJC27 DNAJC5B DNASE2 DNASE2B DNM1 DNMBP DOCK11 DOCK3 DOCK4 DOK5 DOK7 DOP1B DPF3 DPP4 DPYS DPYSL3 DRAM1 DSCAML1 DST DTL DTNA DTX1 DTYMK DUSP16 DUSP4 DUSP6 DUT DYRK3 DYSF E2F1 E2F7 E2F8 EBF1 EBI3 ECE1 EDA EDARADD EDN1 EEIG1 EEPD1 EFNA5 EGLN1 EGR1 EGR2 EGR4 EIF2AK3 EIF4A3 ELANE ELOVL4 ELOVL6 ELOVL7 EML6 EMP1 EMP2 ENOX1 ENPP2 ENPP3 ENTPD7 EPAS1 EPB41L1 EPB41L2 EPB41L4A EPB41L5 EPHA4 EPHB1 EPHX2 EPN2 EPS8 EPSTI1 EREG ERN1 ERO1B ERRFI1 ESCO2 ESR2 ETS1 ETV3 ETV7 EVL EXOC7 EXT1 EYA4 EZH2 F11 F13A1 F3 FABP3 FABP4 FABP5 FADS1 FADS2 FAIM FAM110B FAM111B FAM117B FAM13A FAM149A FAM168A FAM171A1 FAM20C FAM3B FAM89A FARP1 FARP2 FBLIM1 FBN1 FBP1 FBXL2 FBXO32 FBXO45 FCAR FCER1A FCER2 FCGBP FCGR1A FCGR2B FCGR3A FCHO1 FCHO2 FCHSD2 FCN1 FDFT1 FDX1 FER FERMT1 FERMT2 FGD2 FGD4 FGD5 FGF10 FGF13 FGF18 FGFBP2 FGFR1 FGL2 FHIP1A FHIP2A FHIT FHL1 FILIP1L FLNB FLT1 FLT3 FLVCR2 FMN1 FMNL2 FN1 FNBP1L FNDC3A FNIP2 FOLR1 FOLR3 FOXK2 FOXO1 FOXP3 FPR2 FRMD4A FRY FSCN1 FSIP1 FSTL3 FTH1 FTL FUCA1 FUT1 FXR2 FYN G0S2 GAB1 GADD45A GADD45B GADD45G GAL GALM GALNT3 GAN GAPDH GART GAS2L3 GAS7 GATA3 GATA4 GBE1 GBP1 GBP3 GBP5 GCAT GCH1 GCHFR GCLC GCLM GCNT2 GCSAM GDA GDF11 GDF15 GEM GFOD1 GFPT2 GGH GINS2 GIPC1 GIPC2 GJB2 GK GLCCI1 GLDC GLIS3 GLRX GLT1D1 GLUD1 GLUL GM2A GNAI1 GNAO1 GNG11 GNG2 GNG4 GNG7 GNLY GOLGA6A GOLIM4 GOLM1 GPA33 GPAT3 GPC4 GPC5 GPC6 GPD1 GPR137B GPR141 GPR183 GPRC5A GPX3 GRAMD1B GRAMD2B GRB10 GREM1 GRIK5 GRIP2 GRK5 GRN GSN GSTO2 GTF2IRD1 GTSE1 GYS1 GZMA GZMB HAL HAMP HAUS2 HAUS6 HBA1 HBB HBEGF HBM HBQ1 HCK HDAC9 HEATR5B HECTD1 HELB HELLS HERC5 HERPUD1 HES1 HES4 HEXB HEY1 HIP1 HIVEP1 HIVEP2 HJURP HK2 HLA-DMB HLA-DPA1 HLA-DPB1 HLA-DQA1 HLA-DQB1 HLA-DQB2 HLA-DRA HLA-DRB1 HLA-DRB5 HMG20B HMGA1 HMGB2 HMGB3 HMGCS1 HMGN2 HMMR HMOX1 HNF1A HNF4G HOGA1 HOMER1 HOMER2 HOPX HOXA3 HP HPGDS HRH1 HRK HS3ST2 HS3ST3B1 HSD11B1 HSD3B7 HSF2BP HSH2D HSP90AA1 HSP90B1 HSPA1A HSPA5 HSPB1 HSPB7 HSPD1 HSPG2 HSPH1 HTR1E HTRA1 HTRA4 HYCC1 ICA1 ICOS ID2 ID3 IDH1 IDO1 IER2 IER3 IER5 IFI27 IFI44L IFIT1 IFIT2 IFIT3 IFITM2 IFITM3 IFNG IFNLR1 IFRD1 IFT122 IGF1R IGF2BP2 IGF2BP3 IGFBP2 IGFBP5 IGFBP6 IGLL5 IGSF21 IGSF6 IHO1 IKZF2 IKZF3 IL10 IL12RB1 IL12RB2 IL15 IL17RB IL18R1 IL1A IL1B IL1R1 IL1R2 IL1RAP IL1RN IL21R IL23A IL24 IL31RA IL32 IL33R IL36RN IL6 IL7R INPP5A INPP5F INSIG1 INSR INTS6 IQCN IQGAP3 IRAG2 IRAK2 IRF4 IRF8 ISG15 ITGA2 ITGA6 ITGA7 ITGAD ITGB1BP1 ITGB3 ITGB4 ITGB5 ITGB8 ITK ITLN1 ITM2A ITM2C ITPKB JADE3 JAG1 JAKMIP2 JAML JARID2 JCHAIN JMY JSRP1 JUN KANK1 KAZN KCNA2 KCNAB1 KCNE1 KCNIP1 KCNJ15 KCNJ2 KCNK5 KCNMA1 KCNN4 KCNQ5 KDM2B KEL KHDRBS2 KHDRBS3 KIAA0319 KIAA1549 KIF14 KIF16B KIF18A KIF18B KIF20A KIF21A KIF23 KIF24 KIF26B KIF2C KIF4A KIR2DL4 KIR3DL1 KIT KLF12 KLHDC8B KLHL14 KLHL15 KLHL25 KLHL29 KLHL6 KLK4 KLRC1 KLRC2 KLRD1 KLRG1 KNL1 KPNA2 KRT1 KRT17 KRT5 KRT86 KSR1 KYNU LAIR2 LAMB1 LAMP3 LAPTM4B LARGE1 LBH LDHB LDHC LDLR LDLRAD4 LEF1 LGALS1 LGALS2 LGALS3 LGALS3BP LGMN LGR4 LIF LILRB4 LIMA1 LIMCH1 LINGO2 LMCD1 LMNA LONRF3 LPAR1 LPAR3 LPL LRCH1 LRIG1 LRPAP1 LRRC23 LRRK2 LSAMP LSP1 LTA4H LTB LTC4S LY6E LYG2 LYPD3 LYVE1 LYZ LZTS1 MACC1 MAD2L1 MAEL MAFB MALT1 MAML3 MANF MAOB MAP1A MAP1LC3C MAP3K13 MAP3K7CL MAP4K4 MAP7D2 MAPRE2 MARCKS MARCKSL1 MAST4 MATK MATN1 MATN4 MB21D2 MCC MCEMP1 MCF2L2 MCM7 MCTP2 MDC1 MDK MDM2 ME1 MED12L MEF2C MEIS2 MELK MERTK MET MFHAS1 MGAM MGAT3 MGLL MGST1 MGST3 MIS18BP1 MITF MKI67 MLKL MLLT3 MLPH MME MMP1 MMP10 MMP12 MMP2 MMP7 MMP9 MN1 MND1 MNDA MOB1B MOB3B MOK MORC4 MPC2 MPPE1 MPZL3 MRC1 MREG MRPS33 MRPS6 MS4A1 MS4A4A MS4A5 MSLN MSMO1 MSR1 MT1E MT1F MT1G MT1H MT1M MT1X MT2A MTBP MTO1 MTSS1 MTUS1 MTUS2 MUCL1 MX1 MXD3 MYB MYBL1 MYBL2 MYC MYL6B MYL9 MYLIP MYO18B MYO1D MYO1E MYO6 MYOF MYOM2 MZB1 NAALAD2 NAF1 NAMPT NARS2 NAV1 NAV2 NCALD NCAM1 NCAM2 NCAPG2 NCAPH NCEH1 NCF1 NCKAP5 NCKAP5L NCS1 NDC80 NDP NDRG1 NDUFS3 NEBL NECAB2 NEDD4L NEDD9 NEFL NEGR1 NEK1 NEK2 NELFCD NELL2 NES NET1 NETO2 NFAM1 NFATC1 NFATC2 NFE2L3 NFIA NFKB1 NFKBIA NFKBID NHSL1 NID1 NKD1 NKG7 NKX3-1 NLRP3 NMB NMRK2 NNMT NOA1 NOP10 NOS1AP NOSTRIN NPAS2 NPHP4 NPHS1 NR1H3 NR4A1 NR4A3 NRDE2 NRIP1 NRIP3 NRP1 NRP2 NRXN2 NRXN3 NTM NTRK2 NUF2 NUPR1 NUSAP1 NUTM2F OAS1 OASL OFD1 OLFML3 OLIG2 OPN3 OPRK1 ORAI1 ORM1 OSBPL10 OSBPL11 OSBPL1A OSBPL3 OSBPL8 OSM OTUD1 P2RX1 P2RX7 P2RY14 P2RY6 P2RY8 P3H2 P4HA1 PADI2 PADI4 PAG1 PAK1 PAK5 PALD1 PALLD PAM PAPLN PAPOLG PAPSS2 PAQR5 PARD6G PARP16 PARP8 PAWR PAX5 PBK PBX1 PBX4 PC PCBP3 PCDH9 PCED1B PCNA PCOLCE2 PCSK1N PCSK5 PDE3B PDE4D PDE5A PDE7B PDGFA PDGFC PDK1 PDK4 PDLIM1 PDLIM4 PDZD7 PEBP1 PEBP4 PEG10 PELI1 PFAS PFKFB3 PGAP1 PGM1 PGM2L1 PHEX PHGDH PHLDA1 PHLDA2 PHLDA3 PHLDB2 PHTF1 PID1 PIF1 PIK3CG PIK3R2 PIK3R3 PIM2 PIMREG PKD2L1 PKIB PKP2 PLA2G4A PLA2G7 PLAC8 PLAC9 PLAU PLBD1 PLCB1 PLCG2 PLD1 PLD3 PLEK PLEKHA5 PLEKHG1 PLEKHG2 PLEKHO1 PLIN2 PLK1 PLOD2 PLPP1 PLPP3 PLSCR2 PLTP PLXNA2 PLXNC1 PM20D1 PMAIP1 PMP2 PMP22 POLB POLDIP3 POLE2 POLG2 POLQ POLR1F PON2 POSTN POU2AF1 PPA1 PPARG PPBP PPIC PPP1R13B PPP1R14A PPP1R14C PPP1R16B PPP2R2B PPP2R3A PRAG1 PRC1 PRDM1 PRDM16 PRDX1 PRDX4 PRF1 PRG2 PRIMPOL PRKAR2B PRKCA PRKCG PRKCQ PRKX PRLR PRMT9 PROC PROCR PRPS2 PRPSAP2 PRR11 PRR16 PRSS21 PRSS3 PRXL2A PSAP PSAT1 PSD3 PSME4 PSTPIP2 PTGDS PTGES PTGR1 PTGS2 PTMS PTP4A3 PTPN13 PTPN22 PTPRM PTPRS PTTG1 PTX3 PUS10 PVALB PVR PYHIN1 QRICH2 RAB11FIP1 RAB13 RAB30 RAB39A RAB3A RAB3IL1 RAB7A RAB7B RAD51 RAD51AP1 RALA RALGPS2 RAMP1 RANBP2 RAP1GAP2 RAPGEF2 RAPGEF5 RAPH1 RASAL2 RASD1 RASD2 RASGRP3 RASSF6 RASSF8 RBFOX3 RBP1 RBP4 RCAN2 RDX RECK REEP3 RET RETN RETREG1 REXO5 RFTN1 RFTN2 RFX2 RGL1 RGMA RGPD1 RGS1 RGS12 RGS13 RGS16 RGS2 RGS20 RGS22 RHCG RHEX RHOB RHOC RHOH RIGI RIMS3 RIN2 RIPOR2 RMDN3 RMND1 RNASE1 RNASE2 RNASE6 RND3 RNF122 RNF125 RNF144B RNF150 RNF152 RNF175 RNF19B RNLS ROCK2 ROR1 RPS23 RPS6KA6 RRAD RRAS2 RRM2 RRP12 RSAD2 RSPH14 RSPO3 RTKN2 RTN1 RUBCN RUBCNL RUNDC3B RUNX2 RUNX3 RUVBL2 RYR2 S100A1 S100A10 S100A11 S100A13 S100A16 S100A8 S100A9 S100B S100P S100Z SAMD12 SAMD3 SAMD4A SARNP SASH1 SAXO1 SCARB1 SCCPDH SCD SCG5 SCGB1A1 SCGB3A1 SCIN SCN8A SDC1 SDC2 SDC4 SDF2L1 SDK1 SDK2 SEC11C SECTM1 SEL1L2 SEL1L3 SELENOP SEMA3C SEMA4A SEMA7A SERP2 SERPINA1 SERPINB10 SERPINB2 SERPINB5 SERPINB9 SERPINE1 SERPINE2 SERPINF1 SERPING1 SERPINH1 SESN2 SETBP1 SFMBT1 SFTPA1 SFTPA2 SFTPC SGCD SGIP1 SGK1 SGMS2 SGPP1 SH2D1B SH3BP4 SH3PXD2A SH3PXD2B SH3RF3 SHCBP1 SHOX2 SHROOM3 SIGLEC10 SIGLEC6 SIK2 SIPA1L3 SKAP1 SLA2 SLAMF1 SLAMF7 SLC10A1 SLC12A2 SLC12A8 SLC16A1 SLC16A10 SLC16A13 SLC16A6 SLC19A2 SLC19A3 SLC1A2 SLC1A3 SLC20A1 SLC22A23 SLC25A18 SLC25A37 SLC25A44 SLC25A48 SLC26A8 SLC27A4 SLC2A1 SLC2A3 SLC2A5 SLC31A1 SLC38A1 SLC41A2 SLC47A1 SLC48A1 SLC6A3 SLC71A2 SLC7A11 SLC7A8 SLC8A1 SLC8A2 SLC9A1 SLC9A7 SLCO5A1 SMAD3 SMC2 SMOX SMPD3 SMPDL3A SMPDL3B SNAI1 SNAP23 SNAPC1 SNED1 SNRNP25 SNTB1 SNTG2 SNX10 SNX2 SNX31 SNX9 SOD2 SORBS1 SORT1 SOX4 SOX5 SPACA6 SPAG4 SPARC SPATS2L SPC24 SPC25 SPDYA SPECC1 SPINDOC SPINK1 SPOCD1 SPOCK1 SPOCK2 SPON2 SPP1 SPRED1 SPRY1 SPSB1 SPSB2 SPTBN1 SPTBN4 SPTLC3 SQSTM1 SRGAP1 SRGAP2B SRSF12 SSBP2 SSBP3 ST3GAL6 ST6GAL1 ST6GALNAC3 ST8SIA4 STAC STAP1 STARD13 STAT4 STEAP1 STK38L STMN1 STOM STON1 STON2 STRBP STX3 STXBP2 SUGCT SULF2 SULT1C2 SV2B SVIL SYAP1 SYCP2L SYN3 SYNE2 SYNGR1 SYNJ2 SYNPO2 SYP SYT16 SYTL2 SYTL3 TACSTD2 TAF1A TAF4B TANC2 TATDN1 TBC1D2 TBC1D4 TBC1D8 TBC1D9 TBCEL TBX20 TC2N TCEAL5 TCEAL9 TCEANC TCF19 TCF4 TCF7L2 TCHH TCL1A TCOF1 TCTN3 TDO2 TDRD3 TDRD6 TEC TENM4 TENT4B TENT5A TENT5C TESK2 TEX14 TFCP2L1 TFDP2 TFF2 TFPI TFRC TGFB2 TGFBI TGM2 THADA THBD THBS1 THEMIS THRB TIAM1 TIGIT TIMP1 TIMP3 TINAGL1 TJP1 TJP2 TJP3 TK1 TKTL1 TLE1 TLE2 TLR4 TMC5 TMEM106C TMEM131L TMEM176A TMEM176B TMEM178B TMEM184C TMEM232 TMEM51 TMEM52B TMSB4X TMT1B TMTC2 TMX4 TNC TNF TNFAIP6 TNFRSF10B TNFRSF10D TNFRSF11A TNFRSF13B TNFRSF18 TNFRSF21 TNFRSF8 TNFRSF9 TNFSF10 TNFSF11 TNFSF14 TNFSF8 TNIK TNIP3 TNNI2 TNNT1 TNS3 TOB1 TOMM40 TOP2A TOX TOX2 TP63 TPD52 TPD52L1 TPM2 TPPP3 TPSAB1 TPST1 TPX2 TRAF1 TRAF3IP3 TREM1 TREM2 TRERF1 TRHDE TRIB3 TRIM31 TRIM36 TRIM69 TRIM72 TROAP TSC22D1 TSGA10 TSHZ2 TSNAXIP1 TSPAN15 TSPAN4 TSPAN5 TSPO TSPYL2 TTC28 TTC39B TTLL7 TTYH2 TUBA1A TUBB TULP1 TULP2 TVP23A TXK TXLNB TXN TXNDC11 TXNDC16 TXNDC5 TYMS UAP1 UBASH3B UBE2C UBE2T UBTD2 UCHL1 UCK2 UGCG UHRF2 USP13 USP2 USP36 USP37 USP53 USP54 USP6NL USPL1 UST UTP6 UVRAG VAMP5 VAT1 VAV2 VAX2 VCAM1 VCAN VCL VDR VENTX VGLL3 VIL1 VIM VIPR2 VSIG4 VSNL1 WDFY4 WDR59 WDR74 WIPF3 WIPI2 WNT5B WWOX XCL1 XCL2 XYLT1 YBX1 YES1 YWHAH ZBTB16 ZBTB2 ZBTB44 ZBTB46 ZBTB7C ZC3H12C ZC3H3 ZC3HAV1 ZEB1 ZFAND2A ZFAT ZFX ZFY ZFYVE16 ZNF10 ZNF331 ZNF460 ZNF608 ZNF704 ZNF804A ZNF891 ZNRF1 ZSCAN31 ZSCAN9 ZWINT ZYG11A

Column: 12859_2021_4412_MOESM3_ESM.xlsx-MAST_intact-A2M
Genes (1865): A4GALT AASS ABCA1 ABCA6 ABCB1 ABCB5 ABCC4 ABCG2 ABHD17C ABHD3 ABHD5 ABL1 ABLIM1 ABTB2 ABTB3 ACACB ACKR3 ACO1 ACOT1 ACOT13 ACOT7 ACOX1 ACP2 ACP5 ACSL3 ACSL4 ACSM3 ACTB ACTN2 ACY3 ACYP2 ADAM12 ADAM17 ADAM23 ADAM28 ADAMTS17 ADAMTS2 ADAMTS6 ADAP1 ADCY3 ADCY9 ADGRB3 ADGRE2 ADGRG5 ADGRV1 ADIPOR2 ADTRP AFDN AFF3 AGPAT4 AGPAT5 AGRP AHNAK AHR AIFM1 AK4 AK5 AK8 AKAP12 AKAP6 AKR1B1 AKR1C1 AKR1C2 AKR1C3 AKR1D1 ALAS1 ALCAM ALDH1A1 ALDH1A2 ALDH2 ALG13 ALG9 ALK ALOX15B ALOX5AP ALPL AMIGO2 AMOTL1 AMPD3 AMPH ANGPTL4 ANK2 ANK3 ANKH ANKRD22 ANKRD26 ANKRD28 ANKRD55 ANLN ANO5 ANOS1 ANXA1 ANXA2 AOC3 AP1B1 AP1S3 APBA2 APBB2 APIP APLP1 APOBEC3A APOBEC3C APOC1 APOE APOL2 AQP3 AR ARAP2 ARC AREG ARG2 ARHGAP10 ARHGAP24 ARHGAP31 ARHGAP32 ARHGAP42 ARHGEF28 ARL4D ARMC8 ARRDC4 ARSG ARSI ART3 ASF1B ASGR1 ASPM ASTL ATAD1 ATAD2 ATF3 ATF6 ATF7IP2 ATOSA ATP1B1 ATP1B3 ATP2B4 ATP2C1 ATP6V0D2 AURKA AURKB AUTS2 AVEN AVPI1 AXDND1 AXL AZI2 AZU1 B3GALNT2 BAALC BACH2 BAG3 BAIAP2 BAMBI BANK1 BASP1 BATF BBLN BBS5 BCAR3 BCAS2 BCAT1 BCL11A BCL11B BCL2 BCL2A1 BCL2L11 BCL7A BCR BEST1 BEX1 BEX3 BFSP2 BHLHE41 BICDL1 BIRC3 BIRC5 BIRC7 BLK BLOC1S2 BLVRB BMP6 BNC2 BORCS5 BRAT1 BRCA2 BRI3 BRIP1 BSG BTG2 BUB1B C10orf90 C12orf75 C16orf54 C1QA C1QB C1QC C1QTNF1 C1orf21 C2 C5AR2 C8A C8B C9 CA1 CA12 CA2 CA5A CA8 CABLES1 CACNG2 CADM1 CADPS2 CALB1 CALM3 CAMK1D CAMK2A CAMK2D CAMK4 CAMP CAPG CARD11 CARMIL1 CASS4 CAVIN2 CAVIN3 CBFA2T3 CBLB CCDC138 CCDC144A CCDC18 CCDC181 CCDC183 CCDC30 CCDC80 CCDC83 CCDC88A CCL13 CCL18 CCL19 CCL2 CCL20 CCL21 CCL22 CCL23 CCL3 CCL4 CCL4L2 CCL5 CCL7 CCNA2 CCNB1 CCNB2 CCND1 CCND2 CCNJL CCSAP CCSER1 CD109 CD14 CD163 CD177 CD1A CD1B CD1E CD2 CD200 CD207 CD22 CD226 CD247 CD274 CD28 CD2AP CD300E CD36 CD3D CD3E CD3G CD59 CD6 CD63 CD69 CD7 CD70 CD74 CD79A CD79B CD80 CD83 CD84 CD86 CD8A CD9 CD96 CDA CDC14A CDC20 CDC25C CDC42BPB CDC42EP4 CDCA3 CDCA5 CDCA8 CDCP1 CDH1 CDH20 CDH23 CDK1 CDK6 CDKL2 CDKN2A CDKN2C CDKN3 CDT1 CEACAM8 CEBPD CECR2 CEMIP CEMIP2 CENPA CENPE CENPF CENPK CENPM CENPO CENPP CENPU CENPW CEP128 CEP44 CEP55 CEP78 CERS4 CERS6 CFAP161 CFAP251 CFD CGAS CHAF1A CHCHD10 CHCHD6 CHDH CHI3L1 CHIT1 CHKA CHN1 CHN2 CHRM3 CHRNA7 CHST15 CHSY1 CHSY3 CIRSR CIT CITED2 CKAP2L CKB CKS1B CKS2 CLBA1 CLCN1 CLCN3 CLDN1 CLDN12 CLEC10A CLEC11A CLEC17A CLEC1A CLEC2D CLEC4E CLEC4F CLEC5A CLIC2 CLIC3 CLIC4 CLIP2 CLMB CLNK CLSPN CLU CMC1 CMSS1 CMTM8 CNKSR3 CNOT6L CNR1 COBLL1 COL19A1 COL1A1 COL1A2 COL23A1 COL4A2 COL6A1 COL6A2 COL6A3 COLEC12 COLGALT2 COMT CORO2A COXFA4L3 CPE CPM CPNE5 CPVL CRABP2 CRADD CREB5 CREG1 CRH CRIM1 CRIP1 CRIP2 CRISPLD2 CRYAB CRYBG1 CRYM CSF1 CSF2 CSF2RA CSGALNACT1 CST3 CST6 CST7 CSTA CSTB CTAG2 CTC1 CTH CTLA4 CTNNAL1 CTSA CTSB CTSC CTSG CTSK CTSL CTSW CTSZ CTTN CTTNBP2NL CXADR CXCL1 CXCL11 CXCL13 CXCL14 CXCL2 CXCL5 CXCL8 CXCL9 CXCR3 CYB5A CYP1B1 CYP20A1 CYP27A1 CYP7B1 CYSLTR2 CYTH3 DAAM2 DAB2 DAB2IP DACH1 DAPK2 DAPP1 DBF4B DBI DBT DCLRE1B DCN DDHD1 DDIT3 DDIT4L DDX60L DEFB1 DENND4C DENND5A DEPDC1 DEPDC1B DEPP1 DERL3 DESI2 DGKH DHRS3 DHRS9 DHX33 DHX34 DIAPH3 DIP2C DIXDC1 DLC1 DLGAP5 DLX3 DMC1 DNAAF1 DNAH2 DNAH5 DNAH6 DNAJA1 DNAJA4 DNAJB1 DNAJB4 DNAJC27 DNAJC5B DNASE2 DNASE2B DNM1 DNMBP DOCK11 DOCK3 DOCK4 DOK5 DOK7 DOP1B DPF3 DPP4 DPYS DPYSL3 DRAM1 DSCAML1 DST DTL DTNA DTX1 DTYMK DUSP16 DUSP4 DUSP6 DUT DYRK3 DYSF E2F1 E2F7 E2F8 EBF1 EBI3 ECE1 EDA EDARADD EDN1 EEIG1 EEPD1 EFNA5 EGLN1 EGR1 EGR2 EGR4 EIF2AK3 EIF4A3 ELANE ELOVL4 ELOVL6 ELOVL7 EML6 EMP1 EMP2 ENOX1 ENPP2 ENPP3 ENTPD7 EPAS1 EPB41L1 EPB41L2 EPB41L4A EPB41L5 EPHA4 EPHB1 EPHX2 EPN2 EPS8 EPSTI1 EREG ERN1 ERO1B ERRFI1 ESCO2 ESR2 ETS1 ETV3 ETV7 EVL EXOC7 EXT1 EYA4 EZH2 F11 F13A1 F3 FABP3 FABP4 FABP5 FADS1 FADS2 FAIM FAM110B FAM111B FAM117B FAM13A FAM149A FAM161B FAM168A FAM171A1 FAM20C FAM3B FAM89A FARP1 FARP2 FBLIM1 FBN1 FBP1 FBXL2 FBXO32 FBXO45 FCAR FCER1A FCER2 FCGBP FCGR1A FCGR2B FCGR3A FCHO1 FCHO2 FCHSD2 FCN1 FDFT1 FDX1 FER FERMT1 FERMT2 FGD2 FGD4 FGD5 FGF10 FGF13 FGF18 FGFBP2 FGFR1 FGL2 FHIP1A FHIP2A FHIT FHL1 FILIP1L FLNB FLT1 FLT3 FLVCR2 FMN1 FMNL2 FN1 FNBP1L FNDC3A FNIP2 FOLR1 FOLR3 FOXK2 FOXO1 FOXP3 FPR2 FRMD4A FRY FSCN1 FSIP1 FSTL3 FTH1 FTL FUCA1 FUT1 FXR2 FYN G0S2 GAB1 GADD45A GADD45B GADD45G GAL GALM GALNT3 GAN GAPDH GART GAS2L3 GAS7 GATA3 GATA4 GBE1 GBP1 GBP3 GBP5 GCAT GCH1 GCHFR GCLC GCLM GCNT2 GCSAM GDA GDF11 GDF15 GEM GFOD1 GFPT2 GGH GINS2 GIPC1 GIPC2 GJB2 GK GLCCI1 GLDC GLIS3 GLRX GLT1D1 GLUD1 GLUL GM2A GNAI1 GNAO1 GNG11 GNG2 GNG4 GNG7 GNLY GOLGA6A GOLIM4 GOLM1 GPA33 GPAT3 GPC4 GPC5 GPC6 GPD1 GPR137B GPR141 GPR183 GPRC5A GPX3 GRAMD1B GRAMD2B GRB10 GREM1 GRIK5 GRIP2 GRK5 GRN GSN GSTO2 GTF2IRD1 GTSE1 GYS1 GZMA GZMB HAL HAMP HAUS2 HAUS6 HBA1 HBB HBEGF HBM HBQ1 HCK HDAC9 HEATR5B HECTD1 HELB HELLS HERC5 HERPUD1 HES1 HES4 HEXB HEY1 HIP1 HIVEP1 HIVEP2 HJURP HK2 HLA-DMB HLA-DPA1 HLA-DPB1 HLA-DQA1 HLA-DQB1 HLA-DQB2 HLA-DRA HLA-DRB1 HLA-DRB5 HMG20B HMGA1 HMGB2 HMGB3 HMGCS1 HMGN2 HMMR HMOX1 HNF1A HNF4G HOGA1 HOMER1 HOMER2 HOPX HOXA3 HP HPGDS HRH1 HRK HS3ST2 HS3ST3B1 HSD11B1 HSD3B7 HSF2BP HSH2D HSP90AA1 HSP90B1 HSPA1A HSPA5 HSPB1 HSPB7 HSPD1 HSPG2 HSPH1 HTR1E HTRA1 HTRA4 HYCC1 ICA1 ICOS ID2 ID3 IDH1 IDO1 IER2 IER3 IER5 IFI27 IFI44L IFIT1 IFIT2 IFIT3 IFITM2 IFITM3 IFNG IFNLR1 IFRD1 IFT122 IGF1R IGF2BP2 IGF2BP3 IGFBP2 IGFBP5 IGFBP6 IGLL5 IGSF21 IGSF6 IHO1 IKZF2 IKZF3 IL10 IL12RB1 IL12RB2 IL15 IL17RB IL18R1 IL1A IL1B IL1R1 IL1R2 IL1RAP IL1RN IL21R IL23A IL24 IL31RA IL32 IL33R IL36RN IL6 IL7R INPP5A INPP5F INSIG1 INSR INTS6 IQCN IQGAP3 IRAG2 IRAK2 IRF4 IRF8 ISG15 ITGA2 ITGA6 ITGA7 ITGAD ITGB1BP1 ITGB3 ITGB4 ITGB5 ITGB8 ITK ITLN1 ITM2A ITM2C ITPKB JADE3 JAG1 JAKMIP2 JAML JARID2 JCHAIN JMY JSRP1 JUN KANK1 KAZN KCNA2 KCNAB1 KCNE1 KCNIP1 KCNJ15 KCNJ2 KCNMA1 KCNN4 KCNQ5 KDM2B KEL KHDRBS3 KIAA0319 KIAA1549 KIF14 KIF16B KIF18A KIF18B KIF20A KIF21A KIF23 KIF24 KIF26B KIF2C KIF4A KIR2DL4 KIR3DL1 KIT KLF12 KLHDC8B KLHL14 KLHL15 KLHL25 KLHL29 KLHL6 KLK4 KLRC1 KLRC2 KLRD1 KLRG1 KNL1 KPNA2 KRT1 KRT17 KRT5 KRT86 KSR1 KYNU LAIR2 LAMB1 LAMP3 LAPTM4B LARGE1 LBH LDHB LDHC LDLR LDLRAD4 LEF1 LGALS1 LGALS2 LGALS3 LGALS3BP LGMN LGR4 LIF LILRB4 LIMA1 LIMCH1 LINGO2 LMCD1 LMNA LONRF3 LPAR1 LPAR3 LPL LRCH1 LRIG1 LRPAP1 LRRC23 LRRK2 LSAMP LSP1 LTA4H LTB LTC4S LY6E LYG2 LYPD3 LYVE1 LYZ LZTS1 MACC1 MAD2L1 MAEL MAFB MALT1 MAML3 MANF MAOB MAP1A MAP1LC3C MAP3K13 MAP3K7CL MAP4K4 MAP7D2 MAPRE2 MARCKS MARCKSL1 MAST4 MATK MATN1 MATN4 MB21D2 MCC MCEMP1 MCF2L2 MCM7 MCTP2 MDC1 MDK MDM2 ME1 MED12L MEF2C MEIS2 MELK MERTK MET MFHAS1 MGAM MGAT3 MGLL MGST1 MGST3 MIS18BP1 MITF MKI67 MLKL MLLT3 MLPH MME MMP1 MMP10 MMP12 MMP2 MMP7 MMP9 MN1 MND1 MNDA MOB1B MOB3B MOK MORC4 MPC2 MPPE1 MPZL3 MRC1 MREG MRPS33 MRPS6 MS4A1 MS4A2 MS4A4A MS4A5 MSLN MSMO1 MSR1 MT1E MT1F MT1G MT1H MT1M MT1X MT2A MTBP MTO1 MTSS1 MTUS1 MTUS2 MUCL1 MX1 MXD3 MYB MYBL1 MYBL2 MYC MYL6B MYL9 MYLIP MYO18B MYO1D MYO1E MYO6 MYOF MYOM2 MZB1 NAALAD2 NAF1 NAMPT NARS2 NAV1 NAV2 NCALD NCAM1 NCAM2 NCAPG2 NCAPH NCEH1 NCF1 NCKAP5 NCKAP5L NCS1 NDC80 NDP NDRG1 NDUFS3 NEBL NECAB2 NEDD4L NEDD9 NEFL NEGR1 NEK1 NEK2 NELFCD NELL2 NES NET1 NETO2 NFAM1 NFATC1 NFATC2 NFE2L3 NFIA NFKB1 NFKBIA NFKBID NHSL1 NID1 NKD1 NKG7 NKX3-1 NLRP3 NMB NMRK2 NNMT NOA1 NOP10 NOS1AP NOSTRIN NPAS2 NPHP4 NPHS1 NR1H3 NR4A1 NR4A3 NRDE2 NRIP1 NRIP3 NRP1 NRP2 NRXN2 NRXN3 NTM NTRK2 NUF2 NUPR1 NUSAP1 NUTM2F OAS1 OASL OFD1 OLIG2 OPN3 OPRK1 ORAI1 ORM1 OSBPL10 OSBPL11 OSBPL1A OSBPL3 OSBPL8 OSM OTUD1 P2RX1 P2RX7 P2RY14 P2RY6 P2RY8 P3H2 P4HA1 PADI2 PADI4 PAG1 PAK1 PAK5 PALD1 PALLD PAM PAPLN PAPOLG PAPSS2 PAQR5 PARD6G PARP16 PARP8 PAWR PAX5 PBK PBX1 PBX4 PC PCBP3 PCDH9 PCED1B PCNA PCOLCE2 PCSK1N PCSK5 PDE3B PDE4D PDE5A PDE7B PDGFA PDGFC PDK1 PDK4 PDLIM1 PDLIM4 PDZD7 PEBP1 PEBP4 PEG10 PELI1 PFAS PFKFB3 PGAP1 PGM1 PGM2L1 PHEX PHGDH PHLDA1 PHLDA2 PHLDA3 PHLDB2 PHTF1 PID1 PIF1 PIK3CG PIK3R2 PIK3R3 PIM2 PIMREG PKD2L1 PKIB PKP2 PLA2G4A PLA2G7 PLAC8 PLAC9 PLAU PLBD1 PLCB1 PLCG2 PLD1 PLD3 PLEK PLEKHA5 PLEKHG1 PLEKHG2 PLEKHO1 PLIN2 PLK1 PLOD2 PLPP1 PLPP3 PLSCR2 PLTP PLXNA2 PLXNC1 PM20D1 PMAIP1 PMP2 PMP22 POLB POLDIP3 POLE2 POLG2 POLQ POLR1F PON2 POSTN POU2AF1 PPA1 PPARG PPBP PPIC PPP1R13B PPP1R14A PPP1R14C PPP1R16B PPP2R2B PPP2R3A PRAG1 PRC1 PRDM1 PRDX1 PRDX4 PRF1 PRIMPOL PRKAR2B PRKCA PRKCG PRKCQ PRKX PRLR PRMT9 PROC PROCR PRPS2 PRPSAP2 PRR11 PRR16 PRSS21 PRSS3 PRXL2A PSAP PSAT1 PSD3 PSME4 PSTPIP2 PTGDS PTGES PTGR1 PTGS2 PTMS PTP4A3 PTPN13 PTPN22 PTPRM PTPRS PTTG1 PTX3 PUS10 PVALB PVR PYHIN1 QRICH2 RAB11FIP1 RAB13 RAB30 RAB39A RAB3A RAB3IL1 RAB7A RAB7B RAD51 RAD51AP1 RALA RALGPS2 RAMP1 RANBP2 RAP1GAP2 RAPGEF2 RAPGEF5 RAPH1 RASAL2 RASD1 RASD2 RASGRP3 RASSF6 RASSF8 RBFOX3 RBP1 RBP4 RCAN2 RDX RECK REEP3 RET RETN RETREG1 REXO5 RFTN1 RFTN2 RFX2 RGL1 RGMA RGPD1 RGS1 RGS12 RGS13 RGS16 RGS2 RGS20 RGS22 RHCG RHEX RHOB RHOC RHOH RIGI RIMS3 RIN2 RIPOR2 RMDN3 RMND1 RNASE1 RNASE2 RNASE6 RND3 RNF122 RNF125 RNF144B RNF150 RNF152 RNF175 RNF19B RNLS ROCK2 ROR1 RPS23 RPS6KA6 RRAD RRAS2 RRM2 RRP12 RSAD2 RSPH14 RSPO3 RTKN2 RTN1 RUBCN RUBCNL RUNDC3B RUNX2 RUNX3 RUVBL2 RYR2 S100A1 S100A10 S100A11 S100A13 S100A16 S100A8 S100A9 S100B S100P S100Z SAMD12 SAMD3 SAMD4A SARNP SASH1 SAXO1 SCARB1 SCCPDH SCD SCG5 SCGB1A1 SCGB3A1 SCIN SCN8A SDC1 SDC2 SDC4 SDF2L1 SDK1 SDK2 SEC11C SECTM1 SEL1L2 SEL1L3 SELENOP SEMA3C SEMA4A SEMA7A SERP2 SERPINA1 SERPINB10 SERPINB2 SERPINB5 SERPINB9 SERPINE1 SERPINE2 SERPINF1 SERPING1 SERPINH1 SESN2 SETBP1 SFMBT1 SFTPA1 SFTPA2 SFTPC SGCD SGIP1 SGK1 SGMS2 SGPP1 SH2D1B SH3BP4 SH3PXD2A SH3PXD2B SH3RF3 SHCBP1 SHOX2 SHROOM3 SIGLEC10 SIGLEC6 SIK2 SIPA1L3 SKAP1 SLA2 SLAMF1 SLAMF7 SLC10A1 SLC12A2 SLC12A8 SLC16A1 SLC16A10 SLC16A13 SLC16A6 SLC19A2 SLC19A3 SLC1A2 SLC1A3 SLC20A1 SLC22A23 SLC25A18 SLC25A37 SLC25A44 SLC25A48 SLC26A8 SLC27A4 SLC2A1 SLC2A3 SLC2A5 SLC31A1 SLC38A1 SLC41A2 SLC47A1 SLC48A1 SLC6A3 SLC71A2 SLC7A11 SLC7A8 SLC8A1 SLC8A2 SLC9A1 SLC9A7 SLCO5A1 SMAD3 SMC2 SMOX SMPD3 SMPDL3A SMPDL3B SNAI1 SNAP23 SNAPC1 SNED1 SNRNP25 SNTB1 SNTG2 SNX10 SNX2 SNX31 SNX9 SOD2 SORBS1 SORT1 SOX4 SOX5 SPACA6 SPAG4 SPARC SPATS2L SPC24 SPC25 SPDYA SPECC1 SPINDOC SPINK1 SPINK2 SPOCD1 SPOCK1 SPOCK2 SPON2 SPP1 SPRED1 SPRY1 SPSB1 SPSB2 SPTBN1 SPTBN4 SPTLC3 SQSTM1 SRGAP1 SRGAP2B SRSF12 SSBP2 SSBP3 ST3GAL6 ST6GAL1 ST6GALNAC3 ST8SIA4 STAC STAP1 STARD13 STAT4 STEAP1 STK38L STMN1 STOM STON1 STON2 STRBP STX3 STXBP2 SUGCT SULF2 SULT1C2 SV2B SVIL SYAP1 SYCP2L SYN3 SYNE2 SYNGR1 SYNJ2 SYNPO2 SYP SYT16 SYTL2 SYTL3 TACSTD2 TAF1A TAF4B TANC2 TATDN1 TBC1D2 TBC1D4 TBC1D8 TBC1D9 TBCEL TBX20 TC2N TCEAL5 TCEAL9 TCEANC TCF19 TCF4 TCF7L2 TCHH TCL1A TCOF1 TCTN3 TDO2 TDRD3 TDRD6 TEC TENM4 TENT4B TENT5A TENT5C TESK2 TEX14 TFCP2L1 TFDP2 TFF2 TFPI TFRC TGFB2 TGFBI TGM2 THADA THBD THBS1 THEMIS THRB TIAM1 TIGIT TIMP1 TIMP3 TINAGL1 TJP1 TJP2 TJP3 TK1 TKTL1 TLE1 TLE2 TLR4 TMC5 TMEM106C TMEM131L TMEM176A TMEM176B TMEM178B TMEM184C TMEM232 TMEM51 TMEM52B TMSB4X TMT1B TMTC2 TMX4 TNC TNF TNFAIP6 TNFRSF10B TNFRSF10D TNFRSF11A TNFRSF13B TNFRSF18 TNFRSF21 TNFRSF8 TNFRSF9 TNFSF10 TNFSF11 TNFSF14 TNFSF8 TNIK TNIP3 TNNI2 TNNT1 TNS3 TOB1 TOMM40 TOP2A TOX TOX2 TP63 TPD52 TPD52L1 TPM2 TPPP3 TPSAB1 TPST1 TPX2 TRAF1 TRAF3IP3 TREM1 TREM2 TRERF1 TRHDE TRIB3 TRIM31 TRIM36 TRIM69 TRIM72 TROAP TSC22D1 TSGA10 TSHZ2 TSNAXIP1 TSPAN15 TSPAN4 TSPAN5 TSPO TSPYL2 TTC28 TTC39B TTLL7 TTYH2 TUBA1A TUBB TULP1 TULP2 TVP23A TXK TXLNB TXN TXNDC11 TXNDC16 TXNDC5 TYMS UAP1 UBASH3B UBE2C UBE2T UBTD2 UCHL1 UCK2 UGCG UHRF2 USP13 USP2 USP36 USP37 USP53 USP54 USP6NL USPL1 UST UTP6 UVRAG VAMP5 VAT1 VAV2 VAX2 VCAM1 VCAN VCL VDR VENTX VGLL3 VIL1 VIM VIPR2 VSIG4 VSNL1 WDFY4 WDR59 WDR74 WIPF3 WIPI2 WNT5B WWOX XCL1 XCL2 XYLT1 YBX1 YES1 YWHAH ZBTB16 ZBTB2 ZBTB44 ZBTB46 ZBTB7C ZC3H12C ZC3H3 ZC3HAV1 ZEB1 ZFAND2A ZFAT ZFX ZFY ZFYVE16 ZNF10 ZNF331 ZNF460 ZNF608 ZNF704 ZNF804A ZNF891 ZNRF1 ZSCAN31 ZSCAN9 ZWINT
